Gene lists read by software from the paper's tables and supplementary files (Rummagene). Names were converted to human gene symbols, whatever the organism studied; row order is not kept.

Genes (19): CCL2 FASLG GZMA IDO1 IFIT1 IFIT2 IFNB1 IFNG IFNL3 IL12B IL2 LTA MDM2 MX1 NECTIN4 NOS2 OAS2 TP53 YWHAZ
Column: main.nxml--Gene
Caption: by 4 times between the infected cells and the infection-inhibited cells by the lectin (**Table 1**)  Comparative expression analysis of mRNAs in the virus-infected cells in the presence or absence of PFLFASLGIFNB1IL2IL28BGZMAIFIT1IFIT2MX1OAS2MDM2YWHAZLTAIDO1CCL2NOS2PVRL4IL12BIFNGTP53

Paper: PMC7173227
